Gene lists read by software from the paper's tables and supplementary files (Rummagene). Names were converted to human gene symbols, whatever the organism studied; row order is not kept.

Genes (5): LPA, PCSK9, ANGPTL3, TTR, APOC3
Column: v1.xml-Table_1-Target

Genes (10): TTN, SCN5A, RBM20, TTR, ANGPTL3, MYBPC3, PCSK9, LPA, APOC3, RYR2
Column: v1.xml-Table_2-Target

Paper: PMC13771881
